Paper: PMC5604212
Source: Rummagene, which extracts columns of genes from supplementary tables. Genes are given as human symbols even where the study used another organism, and not in the table's order.

Column: jcav08p2802.nxml--Gene_name
Caption: and actin cytoskeleton were markedly down-regulated. 2668 genes were up-regulated after HES1 over-expression, while 1**3**  Genes with most significant expression changes by overexpression HES1 in cDNA microarrayIL13RA2MUC1CRIP1CDH2ABCC1ABCC4ABCA2ABCD1FSCN1NELFPXNMAP4
Genes (12): IL13RA2, ABCD1, FSCN1, MAP4, NSMF, MUC1, PXN, CRIP1, CDH2, ABCC4, ABCA2, ABCC1
